Gene lists read by software from the paper's tables and supplementary files (Rummagene). Names were converted to human gene symbols, whatever the organism studied; row order is not kept.

Genes (2350): PDGFRB HLA-DPB1 MYCBP2 NDUFAB1 RGCC COLEC11 FBLN1 SRSF3 RPL26 KLF5 JADE1 SERINC1 TRAM1 ATXN10 MRPL38 PEBP1 RAD21 PLEKHH2 NOTCH2 SASH1 GPX4 VCP PFDN2 MT1A ITM2C TNFAIP6 PRG4 RBM25 CAP1 CGNL1 CDK4 MEOX1 UNC50 PDLIM2 MGST3 ABCA9 SEC62 SLC25A3 TIMP3 SLIRP IQGAP1 MYO1B ABCF2 ANKH ZFP36L1 SGCB IFITM3 RNF10 IL11RA PGK1 FNBP1 MATN2 FGFBP2 PEA15 DDRGK1 FIS1 SARNP SNRPG PROCR PDLIM1 CEBPB NDUFA2 TMEM45A PSMA2 CCND1 SEC13 SLC9A9 SNRPF CHMP3 GLT8D2 SNRPN PRDX3 WTAP ITGB5 GLG1 PLSCR1 GPATCH11 MRFAP1 SFT2D1 FGL2 PDCD5 CRTAP RPL24 RPS11 MT1M PTPA RPL18A TCF7L2 PSMB7 MME BORCS7 CAPZB NFIA VIT PLA2G5 MRPL57 EIF3F RPS18 CNPY2 XRCC6 BBX MCL1 ZMIZ1 ID3 RBPJ HACD3 PPIA LUC7L3 NDUFC1 LYPLAL1 RARRES1 NID2 PLAGL1 AP2S1 SEC11A LITAF HEBP1 CAV2 CAV1 CPNE3 PDLIM3 FKBP10 NDUFV1 RPS4Y1 CIRBP TNC UGP2 HNRNPDL FNTA HSPG2 CHCHD2 DCXR EPHA3 SIVA1 BUD31 AURKAIP1 OSBPL11 TYMP FUS IL13RA1 MCUB TM9SF1 CMTM3 VAT1 HSP90AA1 CCS MMP2 ABCA6 PPP1R14A RGS16 IFT57 PSMB5 BRD4 MID1IP1 SUMO2 ATRAID UXT TCEAL4 HES1 DPY30 STT3A COX7A1 EGLN3 RCN1 MXRA8 RPLP1 ZNF331 OST4 ANOS1 TUSC3 JAM2 MT-ATP6 EXOSC6 PTGR1 TMA7 PIH1D1 AXL SNX2 DDX5 RCSD1 PSMC3 CTSF COX6B1 SELENOS SGCE TMSB4X TNS2 NFKBIZ PPIG PIK3R1 SLC43A3 ANAPC16 HMGN4 PCOLCE2 EMD SRP9 COL6A1 MAMDC2 GPATCH4 GOLGB1 IL32 TRA2B ALDH2 GADD45B PLSCR3 FBLN5 CALM1 RPL32 RPL15 SOCS2 LEFTY2 VPS35 FKBP1A LSM14A H2AZ2 RACK1 LPCAT2 PSME2 ZBTB7A NENF PSMF1 MCPH1 ID1 PLBD1 CALM2 TRIM22 SSC5D ATXN7L3B TMEM14B PGRMC1 CCT5 FAU PPP1CA PJA2 ALDH1A3 ACSM3 TSC22D3 COMP RALY SPCS1 PRDX4 DYNLL1 TPM2 TCF21 DAD1 RAP1A KRAS PRPF40A RAB5C SF3B2 TRIM8 GLIPR2 PHLDA1 TSC22D1 DDOST TSPAN3 VAMP5 ITGBL1 ITGA5 HERPUD1 OXA1L KLF6 TGOLN2 EIF2A GORASP2 RHOA CYBRD1 KHDRBS1 CRYBG3 RPL19 FSTL3 FGFR1 CIRSR RPSA MYH9 FRMD4A RPS6 IFI6 ADAMTSL2 BAG2 VEGFA CLDND1 CSRP1 CGGBP1 PDK4 ITM2B DPYSL2 PCOLCE MZT2B ANTXR2 JUND TNFRSF12A COL5A1 HLA-B EEF2 HAS1 MYL12A RPS8 CEP350 HAPLN1 PDIA6 COMT MT-ND6 PLSCR4 SLC66A3 LOXL1 RPL23A FXYD1 NSD3 PLAUR OAZ1 TNFRSF19 OCIAD1 ARL6IP5 COL5A2 RASL11B LAMTOR5 RBM39 AK3 NEGR1 TBX20 AKR1C1 SHISA5 NDUFS8 DBNDD2 RPL23 REEP5 DYNC1LI2 PRDX2 ZNF428 COL16A1 TXN ZFHX3 SRP14 MAF1 BNIP3 PTGDS SMIM3 SESN3 KDELR3 NR4A1 PFDN5 LOX AEBP1 SOCS3 CARHSP1 IVNS1ABP CTNNAL1 RPLP2 NHP2 RAB34 LGALS3 MRPL20 DDIT4 NME2 ZNF708 SELENOH HSP90AB1 MT-ND1 SF3A1 APPL1 ARSA MRPL12 NOTCH3 TPBG WASL RPL13A IP6K2 SLC2A3 ACTR10 REV3L EMP3 PLOD3 ARPP19 DSTN ZEB2 NDUFS2 SNX17 SAMHD1 MOXD1 RBMS3 ATP6V1G1 KANK2 PTMA MT-ATP8 FMO3 TGFBR2 BICC1 P4HA1 RABAC1 CD47 CZIB FN1 CTHRC1 SPCS2 SERPINE2 DPT PLAU SERPING1 COPB2 SAP18 ERP44 MPZL1 LAMC1 DSE POMP ASXL1 TMEM176B KLF9 CUX1 RPL36A SRSF7 CCNDBP1 CHMP5 RPL10 COX7A2L RPA2 C1GALT1 PPAN EIF3H METAP2 GGT5 B4GALT1 TMEM205 SON IRF1 ECHDC2 ILK VAMP2 TMEM87A CD55 ATOX1 TUBB6 FAP RBP1 BAD TRIOBP ZNF37A HSD11B1 CADM3 CREG1 GSTM2 CYCS ANXA5 SP100 PNISR LPP GABARAPL1 NDUFB1 SMAD5 MYLK CD46 ROMO1 NPEPPS TMEM219 RAB11B TIMP4 SCAMP2 EDNRB EWSR1 SNRPE ECM2 TMEM106C BMERB1 GLO1 PENK CTCF EIF5A RPL7A RPL22 MRPS21 TMEM230 NAA20 RPL30 CRLF1 YBX3 ANG AMD1 CIB1 NDUFB6 LAMB2 CALHM2 HEG1 CA2 RND3 COX8A KLF4 F10 ADAM15 ECHS1 SEC61A1 NAAA INHBA PCDHGC3 ERLEC1 ADIPOR1 MORF4L2 CUEDC2 PFN1 PTP4A2 PCMT1 THUMPD1 RAB7A ADH5 ZFP36L2 SSR2 TMED5 AP2M1 CXCR4 RPL27A AIP RAB18 NDUFV3 PARVA PABPC1 C18orf32 SF3B6 ARHGDIA TXNL4A ADD3 DAZAP2 SCARA5 H3-3A RNF146 ALDH1A2 DNAJC15 GGPS1 KMT2E F2R PROS1 ADRM1 CHURC1 OLFML1 HIGD2A TM9SF2 MPC1 LRRFIP1 MMP23B NDUFA1 NDUFA12 HSBP1 HNRNPK MICAL2 MYDGF HEYL GAS7 APH1A RAB6A CCDC91 CCDC102B GNG12 PSAP PXDNL RNF130 DUSP1 ARID4B PNO1 FILIP1 VDAC2 CCZ1 NGFR VKORC1 SEM1 COLGALT2 RFK YIPF4 KRTCAP2 BRK1 CALD1 FHL3 WDR1 LGMN CNIH4 RAD23B RAB2A GALNT15 ADAMTS2 TRAPPC3 CLIC1 ARID1B CNN2 SH3GLB1 PSMD13 RNF7 GPBP1 CKB PSIP1 GLA RASD1 EIF3D EEA1 MT-ND5 SAFB2 TUBA1B ATP1A1 MED4 RMND5B OS9 VEGFD AKR1C3 TMEM179B HMGB1 WDR83OS UACA JUN ZC3H12A TPI1 PRDX1 CAPRIN1 LAMP2 TOMM22 LRPAP1 OSBPL9 LTC4S HTR2B GPC4 GSN GALNT16 EAPP PSMA3 GNG2 PTPRA S100A10 CNN3 TCF25 RPL37A DLK1 TULP3 AKR1A1 HNRNPD TYROBP FERMT2 MAP1A OAF ETFB MRPL18 CHI3L2 CFD GAPDH ART4 ITGB1BP1 ANXA6 CPNE1 PID1 ETF1 FBLN7 TAGLN2 GTF2I C12orf75 ATP6AP2 STUB1 UBA2 GYG1 HNRNPA0 TSKU ITM2A ADM PRKCSH ADD1 ANKRD12 GNAI2 RPL14 OSBPL8 HSPB8 ADH1B XBP1 PPP1CB PSMD8 TRMT112 EIF4H MT-ND4L GFRA1 SESTD1 TNFSF10 IL15RA BBLN NDRG2 SLC39A1 SOX4 MT1X JUNB CNIH1 SLC3A2 COL14A1 ATF4 RBM17 DDX18 SCARB2 DNAJC3 CYB5R3 TMEM50B JAK1 RPL27 ARPC2 GLUD1 PGAM1 PSME1 SLC1A5 LSP1 ZFPL1 TMEM248 CSNK1A1 SUMO1 ACTN4 SLC38A2 P4HB HAX1 SBDS IMP3 FIBIN FBLIM1 LMNA UFC1 IMPDH2 LUZP1 SLC16A9 GNAS NREP COXFA4L2 EGR1 FBN1 DPYSL3 FKBP2 LDLR COPRS HSPD1 RSL1D1 TES TACC1 CDA ZNHIT1 DENND4C SMC3 HSP90B1 BZW1 PPP1CC COL21A1 TAF7 GLT8D1 GRHPR ABCA10 H2AJ UQCRC2 PLAC9 C3 ZC3H13 TRIP10 COXFA4 MINDY2 ADAMTSL4 EMC7 UBXN1 TFPI ARHGAP1 PKIG YIF1A YWHAE ITGA11 SPTBN1 DDAH2 DNAJA4 ACVRL1 CACYBP FAM3C SRGN MT-ND4 VPS51 HSPA5 BTG3 HOOK3 CAST IER2 CYSTM1 AZIN2 SYNPO2 CALR TMEM14C EFEMP1 C12orf57 FAM133B RSF1 ANXA2 PPFIBP1 ZBTB16 CANX MAX FNDC1 STAT3 COPZ1 SPG21 RPL4 CBX6 JOSD2 CHMP2A RPL3 TXNDC15 CCT2 MYADM CCL11 PDGFRA SKP1 DHX36 AGT ARHGAP10 COPS6 RPS15A NID1 TMEM165 GPI RAB10 GAP43 ARL6IP4 HNRNPH1 KPNB1 UQCRB HSPB6 RPS28 FGFR1OP2 EFHD1 ARPC3 YME1L1 GPC3 RPL37 CD74 NABP1 PSMC5 TMEM59L TCEAL3 EIF3G CYP1B1 HSPH1 ACTB ZYX FGF7 TGFBI MT-CO1 BMP4 CNOT12 AIF1L ACSL3 GDI1 CRABP2 MT-ND2 SERPINB6 CCPG1 CRIP1 DBI MRPL33 PDLIM5 COL4A4 MT-CO3 PRSS23 RPS5 MT2A SELENOF H2AZ1 ATP6V0C ATF3 MRPL43 TMED10 SRRM1 DNAJA1 SLC25A6 LAMP1 CD69 S1PR2 CD58 THY1 ATP6V0E1 GNL1 SRSF4 GLRX3 AKR7A2 COL1A1 SUMO3 POLR2J SOD3 GLRX EPAS1 PNRC1 TMT1A ELN CD151 IDH3G HP1BP3 CIAO2B APP ANKRD37 METTL9 EPHX1 SH3KBP1 MDK UQCRQ RCN3 CLNS1A TUBA1C IQGAP2 HSPA1A SSB GGNBP2 FAIM2 FMOD ELOC S100A4 SPAG9 DYNC1I2 ADGRD1 PTGS1 RTF1 MAGOH NFIB MAP1B LMO4 CRIP2 PRKDC ANXA4 NAA38 TM2D1 GNB2 CCDC85B TALDO1 CD52 ASPH CCT7 ERP29 LAPTM4A TSPAN4 CMYA5 TOMM20 GPC6 CD81 AIF1 SRSF6 IFI27L2 TXNIP IGSF10 S100A8 RAD23A GTF3A LIMA1 ACTR3 C1QBP ARID5B IFI16 CTSC RASSF4 LDHB CCDC146 BRD2 BSCL2 AKAP12 PAG1 SCRG1 FSTL1 NUCLEOLIN ITFG1 MRPL41 NDUFB2 CAPN1 CCN2 LARP6 CES1 NDUFV2 CLTB PPIC NPPC HNRNPUL1 EEF1D RTN4 MCRIP1 ELF1 SNX9 EIF3M TPCN1 SPRY1 DDX17 LTBR UQCR10 ADAMTS4 PROK1 COPS8 RPL10A EPS8 YWHAQ MARCKSL1 MDH2 NDRG1 NQO2 LRCH3 SNRPB MLF2 DLG1 SYF2 PPIB PHPT1 GRN LSM5 HDLBP TAGLN ID4 DYNC1H1 PSMB1 IFI27 LSM3 SPOCK1 FOSB ACTA2 TRIL ARL2BP NR2F2 HLA-A ENC1 CAMK2N1 PRPF38B RPS26 U2SURP UQCRFS1 GCC2 CASP4 RYBP AKR1B1 SAT2 MGP NDUFS6 WBP2 SNRPB2 SERINC3 ARF3 PHLDB1 CADM1 UBXN6 TMX4 POLR1D ALDH1A1 HNRNPF GPX3 SF3B5 B2M SERPINA3 ABCA8 U2AF1 RAB31 TCEA1 BCAP29 ZFP36 FILIP1L WWTR1 CD248 FOXS1 GOLGA2 ERGIC2 PRDX5 TTC3 ANO1 PHB2 POLR2J3 ZNF638 RDH10 EEF1G VIM SCCPDH SET SCPEP1 CEBPD POLD4 PCM1 LGALS1 ISLR COL4A1 SNU13 RBM3 NICOL1 HNRNPR SEMA3C RCN2 NAMPT SRPRA MBP HNRNPH3 TECR LAMA4 SKIL DDX24 HMCN1 ENY2 RPS19 INSIG1 ARPC1B CDC37 CFAP97 AHCYL1 VAMP3 TIMP1 STAU1 TM2D3 DDT SYPL1 TLCD2 EIF5 DAB2 EBF1 RPS15 PHACTR2 MFAP2 YWHAZ CDKN1A DDIT3 RPL36 PLOD1 BTG2 NRBP1 FKBP9 RSRC2 MVP CERCAM HDAC2 DNAJC1 TCF4 MFGE8 ANKRD29 SLCO3A1 UNC5B PLIN2 FOS UPF2 ATP6AP1 AUP1 ANXA1 SERPINB1 PCDH9 EPC1 MYOC PRKG1 PI16 RSL24D1 MRPS24 COX17 NUCB2 EGFR CHID1 MPG DHRS3 FRMD6 MMADHC GSTM3 HSD3B7 CDC42 ATRX NME3 DGUOK SF3B1 RPL12 RUNX1 CCNI SRPX PSMD7 PXK BUB3 SEPTIN10 C1QTNF2 EIF4A2 VGLL4 SEC31A CD59 RPL28 ERRFI1 CERS2 FAM162A PER1 HMGN1 ZBTB20 PLXDC1 TNFSF13B RPS12 THBS1 ASH1L AHNAK SCAND1 POLE3 GOLGA4 CDC26 PTGIS YWHAB PSMA4 RPL9 CKAP4 NACA OLFML2B CALCRL DYNLT1 TAPBP PPP1R14B RAP2B PTOV1 MTDH CD63 IGSF8 MGAT1 PRDX6 HNRNPU NDUFB7 CLK1 MAPK1IP1L CHMP2B RPS27A CHRDL2 BGN ARF4 BDH2 RGMA SDCBP RGS1 CAPZA2 NPM1 ARL1 DAAM1 ACE2 CBFB H4C3 APOD FOXP1 MBNL1 SEPTIN4 ACKR3 DEK PTX3 PCBP2 LRP10 URI1 NDUFB11 RPS7 ALDOA EIF1AX TMEM167A PSMD2 RPS2 PSMG2 CLU RNASE4 AGTRAP ARPC5 CILP PIN1 DYNLRB1 ZNF385A ADIRF COMMD3 ZEB1 ANGPTL5 BAZ1B CLIC4 RHEB TMEM9 TAX1BP1 S100A9 DDX46 CD34 EIF4G2 ADAMTSL3 DCN PGLS PSMB4 CCDC47 C11orf58 YIPF3 NR3C1 PMP22 SH3BGRL3 XRN2 TPT1 VAPA GYPC ARHGAP29 MT-ND3 RPS24 SSR4 CDO1 RPL21 IAH1 SOD2 KLF3 BTG1 CTSO PLPP1 UBXN4 ACKR4 PODN H2AX POLR2K NHERF1 MYL2 SEC63 SCO1 FAM177A1 FNIP1 SERTAD1 PRRC2B WBP1 ARL6IP1 OPTN PDAP1 PIGBOS1 HTRA1 SPTSSA LMOD1 RAB32 LOXL2 CCT8 RPL22L1 MAP1LC3A COX5A CRYAB VPS25 SPHK1 ABI3BP TFG PCBP1 CMTM6 NME4 CHSY1 RNF11 SPARC CDK2AP2 SYTL2 RPN2 TFPI2 COL8A1 UBC IFNGR1 CLEC11A UQCRH TOMM7 MAP3K20 HBP1 HEXB DST EGR2 NFKBIA PLK2 ANAPC11 CFLAR MYH10 CCDC50 CLPTM1 RHOBTB3 KDELR2 POLR2L CCN1 C11orf98 SEPTIN7 INMT TUBB4B CDKN3 TMEM59 RNASEK SNF8 UQCR11 C6orf89 CCL4L2 DDR2 CPE NDUFS4 SELENOT CSRNP1 KXD1 GABARAP TMEM119 UBB SCN7A RPL13 PBX1 COPB1 TOR1AIP1 CSNK2B KHDRBS3 CMPK1 RAB1A CUTA HADHA LRP1 HAS2 TMED4 CAPG DNAJC8 ANP32E RPS4X GRK5 RPS13 CBR1 LTBP4 NAV1 SMDT1 EHD2 RPS19BP1 APBB1IP TVP23B VASN CHD9 CKLF TUBB GABARAPL2 GINM1 CNN1 MYL9 C1R RNPS1 EZR SEPTIN11 PLEKHA5 ECH1 MYC SELENOM VCAN DNAJB4 EIF1B NDUFB9 INO80 ATP11C ISCU FOXO3 PGM2L1 HLA-E SURF4 TBC1D17 TOX4 BAG1 UBE2I IGBP1 C5orf24 TGIF1 CPQ IFITM1 GOPC PPP4R2 ENSA GSTP1 NFIX AKAP9 KRT10 EIF3A LEPROT FTH1 RNASEH2C VPS36 LRRN4CL TSPAN13 C5orf15 MRC2 HINT1 GOLM2 SESN1 PCYOX1 SEC61G PDLIM7 MMP14 GLIPR1 GUK1 TMBIM1 H3-3B NDUFB4 HTR2A IFNGR2 TPR ACADVL CD99 RBM8A SPRY2 BTF3 THBS2 FBLN2 LUC7L2 RELA UAP1 RPL7 MGLL RPS27L EMILIN1 CTSK GADD45GIP1 SELENBP1 HMGN3 DKK3 PRRC2C LMF2 CP PGD PURA RPL36AL RBMS1 SH3BGRL THBD COL6A3 OLFML3 S100A11 GJA1 RPS21 PLBD2 RNASE1 BAG3 SELENOP EMP2 POLR2F BAMBI RPS3 TMED9 APLP2 AAMDC NDN SH3D19 LRRC17 PSMB6 EFEMP2 SPSB3 NEDD8 DNAJA2 SMIM7 TMEM47 NRIP1 CITED2 RPL35 RAB24 GOLPH3 PLOD2 CHPF EDF1 ARGLU1 TGFB1I1 FHL2 CNOT2 PLD3 APCDD1 PAM NTRK2 ST13 PNKD HIPK1 RPS25 SRPX2 MTCH1 PTTG1IP TNFAIP2 LIMCH1 SNX5 RNF24 HCFC1R1 ABHD14A PTPRE BACE2 SLC40A1 CXCL12 EIF3I UBE3A SULF1 CCL2 RHOJ COX4I2 AP2A1 NRP1 TSPO RHOC SRSF5 MAT2A POSTN BANF1 PARK7 FEZ1 GBA1 CELF2 NCOA7 TXNL1 ARL5A MDH1 NDUFA11 SERP1 PAPOLA SF1 HEY1 ACTR2 ARL4D HMGN2 NOP10 EEF1B2 ZNF503 TNFRSF1A HSPA8 RPS29 ZC3H15 SRSF9 SERF2 SRRM2 GNPTG TMED3 RECQL S100A6 IGFBP5 PDCD7 PTGIR PAIP2 TM4SF1 MEIS2 RPS23 VSIR SVIL ADGRE5 INTS6 RPL17 P4HA2 CAPN2 TUBA1A FRZB PDIA4 CDC42EP2 MPHOSPH8 PCMTD1 SMOC2 LMCD1 MGST1 SORBS3 ROCK1 PHGDH CHST12 SLC44A1 RWDD1 PHB1 HSPA6 S100A16 EDNRA RAC1 HSD17B11 NDUFS5 TLE5 PRR13 TGFBR3 SNRPD2 VDAC1 THRAP3 RPL8 PIM1 PAMR1 CST3 EPB41L2 CLEC3B MARCKS LYRM7 MLEC PSMD11 TMEM106B CLEC14A PSMB3 PCSK6 AOPEP DCTN2 EFCAB14 LAMB1 COX5B PPT1 KCNS3 RBMX NUCKS1 CREB5 PLPP3 RPL11 DDX21 PRELID1 GNB1 MORF4L1 TCP1 PPP2R1A KDELR1 PSMD4 MAFF ATP6V1F CTDSP2 ABHD5 TKT LGALS3BP COLEC12 TNXB DPP7 LMAN1 UBE2D3 PLXDC2 BSG PRCP CXCL2 LTBP3 HSPA1B SLC39A7 TMEM9B PDCD6 RPL39 PPP1R10 CSTB ANTXR1 CALCOCO2 RPS27 ITPRIPL2 COL4A2 JMJD1C COX4I1 CCT4 ZNF207 ALKBH5 VPS29 TMEM147 IGFBP3 CFL1 IL6ST FBXO9 SOX9 NDUFAF2 RXRG EMP1 HSPA9 GPM6B INO80E ARHGAP15 TANK NDUFA13 SOD1 SERPINF1 RABEP1 ANKRD11 KIF5B NINJ2 GAS6 G3BP1 RBBP6 CTSD CFI JUP BEX3 SFPQ TBCA UBE2B YBX1 CCT3 UBE2E3 ANGPTL1 GPNMB HSF1 SEC61B ELF2 ERBIN MSN NCSTN KCNN3 SMIM19 OSTC IGFBP7 MAP4 FUCA2 UBA52 OMD SH3BP5 VPS28 NNMT QPCT APRT A4GALT COPS9 BNIP3L PRNP EIF6 GDI2 MFAP4 MICOS10 ENG PDGFD FTL DDX3Y SPATS2L EIF1 ECRG4 ACTG1 BST2 PA2G4 MACROH2A1 SNX6 ANGPTL2 RPL7L1 PRMT1 ICAM1 HNRNPM IGFBP2 DUT ANXA7 EMC10 SHISA3 RO60 TBCB CDIPT DBN1 EIF3K DNAJB6 FLNA COX7B NUPR1 CD302 IL33 STEAP4 CYB5A MCFD2 HSPB1 ABLIM1 STRN3 GPAA1 DCTN3 FKBP5 NDUFB10 UGDH RBX1 TMEM176A ACBD3 CTSA UBE2L3 CTSL MPC2 ERGIC3 HNRNPH2 GLUL KLF10 CHMP4B NBL1 CRHBP FCGRT APOE TMEM123 NDUFAF3 TPM4 APLNR GEM GSTK1 MYL6 UQCRC1 CCDC107 RPS17 RBIS NPY1R OGN TNFRSF21 AIG1 TLN1 HM13 SRI CTNNB1 LMAN2 RPL29 ACTN1 SDC2 BPTF SLC25A5 HNRNPA2B1 TERF2IP ARL2 ALKBH7 NUDC ZBTB38 MFF SPON2 PKM PLA2G2A LUM RBM4 NDUFC2 ABHD14B CYC1 APOC1 MIDN CAT SYAP1 PLEKHA4 HNRNPA3 DNAJC19 XIAP CKS1B COX6C SRM PNPLA2 RRAGA MICOS13 GPRC5A NOVA1 CRISPLD2 SQSTM1 NPC2 MAGED2 PXDN ATP1B1 GOLIM4 SVEP1 TMSB10 TLL2 EIF4B SRP72 SERBP1 SLIT3 C7 ATP1B3 MTPN LTBP2 COPE BCLAF1 SDHD ERH CFH ID2 TIMM13 LTAP1 C1QTNF1 RGS10 SEPTIN6 CHIC2 C1S RRBP1 RAMP2 SSBP1 CDH13 RGS2 NRK COL15A1 DACT2 TMBIM4 PPP4C HSPE1 MT1E UBL5 MRPL51 MXRA7 GADD45G RAN LAMA2 MMP19 IGF1 RNH1 NME1 CNBP ARAP1 KTN1 KLF2 NFIC FAM114A1 ILF2 FLOT1 FCER1G USO1 DHRS7 IFRD1 PRMT2 DNAJB1 DEGS1 PYURF RPL31 MAP1LC3B AK1 TMEM204 SERTAD4 NPDC1 CALM3 RPN1 GAS1 SRSF10 TPM1 DESI2 ELOB ZFR TIMP2 SLC75A1 EID1 COL6A2 GNG5 STRAP CHCHD10 ARHGDIB RNF187 OAT PUF60 TMEM35B PCNP MEAF6 RARRES2 BCAP31 FHL1 ADH1C SLC29A1 CTSB SNX3 RPS10 IER3 ST3GAL4 SSU72 NFE2L2 MXRA5 TADA3 CACUL1 SUB1 BTBD3 WNT2B GNG11 ARMCX3 ALOX5AP CDH19 WDR43 CCL5 NTN4 CDC42EP1 VDAC3 PDE4D FAM50A NEDD9 CREB3L2 PLP2 UBR4 SLTM CCT6A RAB11A RPS20 PNRC2 UBE2D2 SNRPD3 RPS16 PTGFRN PSMA7 NCOR1 LDHA LY6E NDUFA6 CYGB NUCB1 COX6A1 REXO2 KIAA0040 EIF3L TMEM98 AFF4 FXYD6 FKBP8 TMEM100 EDIL3 COMMD6 EI24 RAB37 CYP27A1 MEOX2 H1-0 GRINA RPLP0 SELENOK RANBP1 PPA1 GTF2A2 ITGA1 SYNPO SFRP4 IFITM2 MT-CYB EIF4A1 BLVRB NT5E SDHC VMP1 VASH2 GSTO1 SAT1 USP11 ADI1 CNRIP1 TPPP3 CD9 ANKRD10 TMEM50A PALLD DRAP1 RIOK3 TMEM258 TGM2 MYL12B RPL41 HNRNPA1 TMEM109 RPS14 TAX1BP3 CD14 COL3A1 SCAF11 ADAMTS5 HEXA PTMS DPM1 SREK1 PPDPF RPL34 AGO2 ESD FST STOM MT-CO2 AKAP13 JTB LASP1 SPOP SPARCL1 RAB1B EBF2 TMCO1 LRRC59 PSMB2 RPS9 QSOX1 NOX4 CCND2 ASPN HNMT SSR3 ASAH1 RAP1B STK17B LTBP1 GUSB RBM42 MANF SMIM14 GFPT2 SCP2 CAMTA1 TOP1 NDUFA5 CBX3 PFKL CA3 GASK1B BLOC1S2 SDF4 PRELP RPL35A THBS4 EIF5B CAMLG ATP6V0B COL1A2 FBL RHOB SRSF11 SUCLG1 NOL7 ANP32A KDSR FMO2 TERF1 DIO2 TRAPPC5 NONO S100A13 WASF2 MRPL23 NGRN PEAK1 CBLB PDGFRL C1GALT1C1 TSHZ2 SERPINE1 TPM3 CBR3 FUNDC2 MSRB3 PRKAR1A CPXM2 HNRNPC BCHE CD44 AKR1C2 DIAPH1 SLC20A1 LIMS1 LXN TMBIM6 DDAH1 SGIP1 PPP1R15A TCEAL9 JAG1 ADAMTS1 NDUFS7 HLA-C RGS5 AOC3 TUFM CTNNA1 CCL4 RBBP4 RTN3 MAP3K13 ARLN EEF1A1 EMC4 NR1H2 CD164 CYBA HNRNPAB KCNK17 SELENOW SUGT1 NAPA WDR45 ISYNA1 LARS1 RGS3 TINAGL1 PDPN RBBP7 DUSP6 PSMA1 CXCL3 FAM110B SERPINH1 CCL3 AAMP YY1 DAP BRI3 C19orf53 TPD52L1 NPR1 DLGAP4 HLA-DRA NPAS2 PLTP AP3S1 ANP32B CYP4B1 SSPN RPL6 MEDAG PIGT SSBP2 SDF2 ZFAND5 HES4 SYNCRIP IGFBP4 NDFIP1 RSRP1 NR4A2 SSR1 PPP1R12A FNDC3B CCNL1 CCDC80 FXYD5 ANXA11 ATF6 ITGB1 RAB23 LSM7 IDS CALU LAMTOR4 COX7A2 YWHAH PDIA3 STXBP6 RGS4 SPTAN1 CHMP1B DDX3X PCBD1 NAP1L1 N4BP2L2 C17orf58 PFN2 ANKRD40 BHLHE40 WSB1 ARF5 C1QA RPL38 STK17A SPON1 ARF1 RPS3A EIF4A3 RPL5 PTN SUPT4H1 NEXN PTGS2 CCND3 PLS3 SARAF RAB14 SLC25A36 PDCD4 TGFB1 A2M DPF2 TMEM43 GHITM HTRA3 HPR UBE2N NDUFB8 PTGER4 HMBOX1 PDE5A PTGES3 IGFBP6 ECM1 ARPC1A POLR2E TMED2 RORA ZNF106 MYO1D C11orf96 CLSTN1 NMB CSDE1 COL12A1 CLTA METTL26 XRCC5 EIF3E C1orf21 SNRNP70 PRPF8 MFAP5 LMBRD1 CCN5 ZNF706 COX7C EIF2S2 SAR1A SLC25A37 SF3A2 SRGAP1 COL18A1 MTUS1 MIF RER1 PSMC1 PHIP SRSF2 RPL18 MAFB LAMTOR1 ITIH5 RNF13 PAXBP1 ENO1
Column: 12967_2024_5983_MOESM7_ESM.xlsx-Table_S4-Unnamed_6

Genes (877): CD48 SEL1L3 SIK1 ICAM2 RPL28 PYCARD HDDC2 LDLRAP1 CRTC2 SMARCC1 SEPTIN7 MRPL34 LAG3 PLAC8 SCML1 GNG10 DPYD DENND4A POLR2J3 MIEN1 PLEKHG3 TUBA1A NFKBIZ TCERG1 NARF CAP1 SPRY2 IGF2R ADAM28 GALNT2 S1PR5 CREM SH3BP5 NFKBIA ENC1 IL21R MTHFS ERGIC1 RBM38 MCL1 SH3BGRL3 TRAM1 UBXN1 SLC37A1 ACP5 MAZ PER1 TNFRSF12A LMNA CLSTN3 GPI CRBN ARPC4 DARS1 PYHIN1 BRD2 CD320 GOLIM4 ITM2B PHF1 INSIG1 TCF7 DUSP10 DAXX PABPC1 PLXND1 ACTG1 STAM GNPTAB MT-CO2 CD2BP2 TAGLN2 RNF138 GZMB PPP1R15A SLC7A5 TUBB4B PTMS MIF NR4A2 CD47 DHRS1 BACH2 SYNE1 ARPC5L PRDM1 GNG2 BAX HSPD1 UHMK1 USP15 CCL4L2 NR4A3 RPS7 RARA SRGN FGFBP2 CD226 WDR74 TLE3 XRCC5 C1orf56 FTH1 XCL1 FCRL6 RNF130 CDKN1B CELF2 JUND STK38 EEF1G LCK IRF8 GZMM CAST RPLP0 PCSK7 JMY RPL18 ARL5B EIF3G BCO2 GK5 TNFAIP3 UBAP1 KLF10 ZNF331 PGAM1 TMEM35B IFITM3 PRR5L MANF CHMP1B ERCC5 RSL24D1 PCBP2 PIM1 CLDND1 RPL36A GTF3C1 MT-ND5 GIMAP7 DENND1B SELENOT MYL6 VIM NMRK1 NPM1 MLLT6 TPM3 PDIA3 RPS15 H4C3 H3-3B HMOX2 ARL4A FOSB NEK1 GNL3 ADGRG3 SPRY1 PLK2 CKLF CCDC88C RASGRP2 ZEB2 GBP2 MYOM2 RGS19 RNF213 RPS10 SCP2 STAT4 MATK MIS18BP1 TRAT1 RPL21 MAFF SLC1A5 SERTAD1 CD3G SQSTM1 CCNL1 DTHD1 NCF1 ELF1 DHRS7 SNX3 CAPN2 HLA-E CD7 MT2A SCCPDH SERF2 KIR2DL1 ANXA2 TBCD TNKS2 RPL5 USP38 CD96 RPL19 STING1 RPP21 ESD RPL18A TLE5 RPS19 RASA2 RPL32 CD2AP XCL2 GPHRB PPP1R18 B3GNT2 ARL6IP5 SRP14 SLC25A4 BTG2 EIF1AY LSM10 CCDC107 ARF4 SLAMF7 CD83 RCAN3 PHYKPL PLEK CISD3 KLRD1 STMN1 XBP1 METTL9 ANKRD37 RPL8 ITGB2 KRT81 KLRC1 IRF7 TBL1XR1 RPS15A DCTN6 LDB2 TSC22D2 BRK1 PSTPIP1 PSMB9 ASCL2 SRSF2 SNRNP25 SARAF STAU2 UCP2 RPS8 ANXA1 ABLIM1 GZMA GABARAPL1 GLIPR1 AUTS2 ID1 ISCA1 MYO1F MYL12A AREG PRKDC CISH C12orf75 G3BP2 LBR PDE7A P4HB RAB4B EGR1 ADGRG1 PIM3 CDKN2AIP SERPINB9 HMGA1 ARL6IP4 SNX17 AHR RPL17 ZCCHC17 TUBA4A PTMA SELENOF PLCG2 PRSS23 KLHL6 ZNF721 MAT2A MT-CO3 CD99 B3GNT7 TSSC4 NEDD8 APOD ALG13 TACC3 MT-ND1 RNF115 RPS26 CDC42 CD247 MYADM CEP78 NUP98 RPL39 SOCS3 CYTIP PTP4A1 SLC2A3 UBE2J1 ZFP36L2 NASP IFITM2 IRS2 RPL27A CASP3 KLF3 TMEM230 LYAR NFKB1 ANXA6 REL SYTL3 RAB8B TPST2 ZNG1B HLA-DPB1 CAPG CTDP1 ABCB1 DUSP4 BCAS2 MGRN1 CAPN12 SATB1 HOPX ACTR3 YES1 BCL3 TMSB4X PAF1 TNFSF14 AKR1C3 RASGEF1B OGT DHX36 CD55 MT-ND2 RPL7 CFL1 TTC39C BCL6 NSMAF ARL4C FLNA PRMT2 MT-ND6 ITM2C PIK3R1 JMJD6 SUPT3H CYSTM1 PFN1 TTC38 COX8A PABPC4 ALKBH5 RAC2 CHST2 SAMD3 PPDPF RNASEH2B RPL11 CHST12 ABHD17A RPL10 ZFP36 H2AZ1 CCNI PLEKHA2 PDCD4 CXCR3 GYPC NUDT14 KIR3DL1 PDXDC1 ARPC2 GATA3 TRAF5 MBNL2 DSTN LAX1 CTSW RPS23 SSU72 PARP8 RPS14 IFNGR1 NBEAL1 IER2 RPL22 RPS24 ACTR2 SLC15A4 RPS28 ARPC1B RIC1 CYBA H2AJ IGFBP7 SEPTIN11 ARPC3 AHI1 SYPL1 CLIC1 BTG1 USP20 ENO1 CCNT1 ZSCAN18 PPP1R16B EIF3B CRTAP PRDX6 ZNF10 TSPAN5 STK17A LY9 RAP1B CTBP2 ETF1 CSRNP1 CALM2 ABI3 CRIP1 ANKRD27 PRMT9 PPP1R10 KLRF1 HPRT1 RPLP1 BAZ2B ID2 ACAP1 S100A4 WSB1 JTB EZR GYG1 ICAM1 LMAN2 PTPN6 RBBP8 PRF1 TRAPPC2B CD44 IGFBP2 IDS RPS25 RSU1 TMEM14C CYP20A1 SYAP1 IL12RB2 EEIG1 GRAMD1A HLA-DRB1 CCL4 TCTN3 BANP SKIL RPS13 NXT1 FOS RPL29 RPL23A PRR7 MID1IP1 EEF1A1 SUPT4H1 PPP1CA NUP50 SH2D1A EEF1B2 HSF1 VAMP2 OCIAD2 CMC1 UBB RBKS H2AX APPL2 MGAT4A PLOD1 KDM6B BEX2 CX3CR1 RBM4 ZC3H12A THBS1 ATP1B1 IPCEF1 TMED4 RPL9 TRMO RPL26 CCDC167 RPSA NCAM1 PLP2 FCGR3A SH3KBP1 DBF4 TSPAN14 KLF12 PSME2 SLC38A2 CEBPB RPS3A CNOT2 ATP6V0C DZIP3 TOP1 CD3D PTP4A2 ITM2A BTF3 SNAI3 ACTB COQ8A PILRB MCUB HSP90AA1 PDE4A RPL7A GRAMD1B RPL36 TPT1 MT-CYB HLA-A SC5D MT-ND4L RPS27A RPS12 OXNAD1 SLC16A3 ATP6V0E1 SYTL2 RAB1A FGL2 NR4A1 CDKN1A RNF6 ID3 TNFRSF18 SEC61B MT-ATP6 GZMH BHLHE40 NCR3 GSTM2 PSMB8 NFATC2IP CD52 TMIGD2 CCL3 ZFAND5 S100A6 TIPARP CXCR6 PSMB10 RPL24 EMD GIMAP4 IL2RB ATP1A1 SMAD7 CRTAM ORMDL3 IMP3 NSD3 APLP2 WDR26 CAPZB DNAJA1 B2M BCAS4 TGFB1 FAU RPL12 RPL22L1 HLA-C MEPCE PSMA2 FXYD5 GINM1 USP9X JUNB HSP90AB1 OSBPL5 ABCG1 PATL2 PGK1 LTB MYBL1 GPSM3 RER1 PLAAT4 NBPF26 BORCS5 ADD3 MAP3K8 EIF5 CKS2 HLA-F CTR9 LZTFL1 ZAP70 MT-ATP8 TFDP2 CAPZA1 ORAI1 RPL6 TGFBR3 PRKAR2A APOBEC3C RPL30 BIN2 EML4 RANBP2 PPP1R2 MYL12B AGO2 FOSL2 PFKFB3 ITGAE LAT2 MGP SEC62 BANF1 GPR65 SNRPE ETV3 PRKCB RALGAPA1 FLOT1 KLF2 LAIR2 LAPTM5 CYC1 ITGA6 PTGDS CHD2 ARID5A IFITM1 UBC TMEM14B SYNE2 CBLB CXCR4 PTGER2 GSN MICAL2 NFKBID TIAM1 TSPYL2 IL12RB1 STK10 TOMM7 NKG7 LDLRAD4 CNN2 PHF5A ZBTB1 TBC1D10C TOB1 ZBTB21 RASSF4 CASP1 SRSF7 SNAPC1 COTL1 RPL10A KPNA2 GZMK USP36 PIP4K2A NXF1 PNP RPS17 CCNH KLRG1 DUSP2 RPS18 ZBTB20 TMED9 RAP2B CYP51A1 ARPC5 FCRL3 NDUFB7 MSMO1 DIP2A TBX21 IL32 NEU1 UBE2F PSAP RIF1 YTHDC1 MICAL1 WDR18 ARHGEF3 TMSB10 PAN3 HLA-DPA1 IL18R1 ZNF644 SPOCK2 GPR171 MCTP2 THEM4 SUN2 BIRC2 RGS1 ELL2 CARD16 H2AZ2 F2R IFRD1 CD53 TNFRSF14 LIMD2 DCN SPON2 RPL37A MPHOSPH6 ENG SERPINE2 BRAF N4BP2L2 SERPINB1 S100B SLC38A1 BPGM METTL21A CTSC AGPAT5 FYN VCL EIF4G2 ADRB2 NDUFS5 HLA-DRA SPN LDHA CST7 SESN1 SYT11 AKAP7 LEPROTL1 RPL34 TNFSF10 ATP8A1 MAP3K13 EMP3 FSD1 ABTB1 TMBIM1 FBXO34 RPL13 GPX4 IDH2 ITGB7 IL2RG GADD45B ZNF207 LGALS1 PTPRCAP ARHGAP30 GIMAP6 KIR2DL4 TCIRG1 DBNL KIR3DL2 B4GALT1 KRT86 CCL5 TUBB ARHGEF7 RGCC TMBIM4 EIF6 RPL35 SPCS2 IL7R BTN3A2 PPP2R5C RPL35A FAM177A1 NME2 MT-ND3 LAIR1 TCF25 RPS5 TRAF3IP3 FAM53C ITGAL EPSTI1 EFHD2 ARHGAP9 SKI TUBA1C RAB37 RPS21 YPEL5 TXNIP PNPLA2 CHD1 UBE2B HSP90B1 KIR2DL3 RASGRP1 TC2N SLC25A3 CTSD CD8A GNLY PDE4B MPG CHKA SDF2L1 AP1G2 TGIF1 ZFY RPL37 MIDEAS CYRIB SELENOK PTPRC HAVCR2 RUNX2 DDX24 PRR13 CD81 SLC25A32 DERA CTSA BATF FGR ZNF296 DUSP1 TATDN1 POMP NAMPT NFKB2 LMBRD1 RPS27 VPS37B TMEM243 NFE2L2 GPR183 PXN FKBP11 ATP8B4 SOX4 PSMC5 SERINC1 DOK2 MLXIP TAP2 MTSS1 SPTAN1
Column: 12967_2024_5983_MOESM7_ESM.xlsx-Table_S13-Unnamed_6

Paper: PMC11702085 (part 1 of 2)
